Paper: PMC5832791
Gene lists read by software from the paper's tables and supplementary files (Rummagene). Names were converted to human gene symbols, whatever the organism studied; row order is not kept.

Column: 41467_2018_3221_MOESM6_ESM.xlsx-Human-Unnamed_1
Caption: we also filtered both ORFeomes with parameters that are indicative of Elongator dependence (Fig. **3**)  Supplementary Data 3
Genes (1111): RAMP3, ATP6V0E2, NPS, PLGRKT, ASCC3, SCN5A, CCL20, PIP, PHF3, FLYWCH2, PPP1R14A, HBD, GSKIP, SCGB1C1, CDK2AP2, NRGN, VCAN, INTS1, LAMA2, IFI27L2, CELSR3, CEP295, S100A6, STUM, TIMM9, H2AC11, IGLL1, SI, KMT2E, H2BC13, CAD, PTPRF, TMEM250, BTAF1, RAP1B, PIGP, C4orf36, CIB3, ZSWIM7, TMEM170B, ENY2, CCL24, C2orf15, TOMM22, CACNA1I, TYROBP, NHLH2, TAFA2, PTS, BAZ2B, PRR12, SMIM11, DPM2, IFI27, MYO7A, ATP5MC1, CD24, SPEF2, OTOG, CCL14, SCN2A, CXCL9, CNIH1, FAM174C, FRYL, LY6D, CLEC7A, PGF, MUSTN1, SPRR2F, TMEM141, ARPP19, PRDX5, TTC3, CSMD3, DEFB124, CISD2, RNASE4, H2AB1, TMEM218, VWA1, VAMP5, ELOC, TMEM203, DPH3, MRPL33, TAFA3, ALPK3, ACYP1, TMEM263, RGS4, RP1, MRPL41, TSTD1, TOMM7, CCK, COMMD4, UBE2G2, GUCA2B, MLLT11, RIDA, BATF3, HCFC1, KLRD1, UBR5, BDP1, NUDT6, NIPBL, CARD18, IL5, SPX, UQCC3, PPP1R14D, CCL26, LEPROT, OCIAD2, TMEM126A, CDIP1, BOD1L1, C1orf122, LCE1F, KRTAP12-2, HBE1, KRTAP2-1, TMEM107, HEATR5B, LSM4, UFM1, SHISA5, NDUFB5, SDHAF1, POLE, ELK1, BUD31, HMGA1, DYNLT2B, ANKRD36, TSC2, LYST, LSM10, DEFB127, PPDPFL, VMO1, S100A11, CCL3L1, PRRG1, SCGB1D1, PLEC, AGRP, SPTBN4, CABIN1, HIGD1A, SDHC, GNG8, CSHL1, TPT1, SRP14, MANBAL, SPINK14, NDUFB4, C1orf115, NNAT, DNPH1, PLXNB3, DENND4A, OSTN, EIF1AY, NUDT8, PRR29, ZSWIM8, EDF1, LGALS1, DEFB104A, TOMM5, MYO9B, MAL, RGPD4, RALGAPA1, RLF, GNG11, N4BP2, UBE2D1, DEFB130A, HBQ1, SMIM21, BLTP1, ANKRD17, SAMD13, RGPD8, KIF1A, CD79B, HSPG2, SPTB, HFE, COX5B, TRIQK, MSMB, C1D, SLF2, DDT, ISCU, KGD4, CACNA1H, IFI27L1, SNCG, MYH11, SCN9A, ARLN, RRAS2, MS4A13, PACRGL, KRTAP1-4, PLXNA1, MPC2, XCL1, CSPG4, RPL36AL, SMR3B, APOC4, ACYP2, CHCHD5, OSTC, SMIM8, SNRPG, NPPB, KRTAP21-3, ANK3, PLN, KRTAP2-3, CENPE, C19orf25, MIF, C2orf76, SMR3A, SPINK13, LYRM7, CCL13, SPTLC1, TLN1, BORCS8, H2AX, ABCA2, DMKN, BOLA1, PROK1, DMXL2, PPL, COX14, NEBL, OTOS, KRTAP3-2, SACS, DEFB107A, TMEM131, MRPL55, APOA2, ZNF789, PTPN13, FREY1, H2BC11, DNAAF19, SMIM5, PTH2, CALCA, HMCN1, ZIC4, VPREB1, MEOX1, LRP1, CRB3, ELOB, DNAH2, S100A7, PAIP2, ADGRV1, COX6B2, NDUFAF8, ISCA1, SPEG, IGSF10, SCT, MGP, KRTAP12-3, TENM4, LCE1D, POLQ, CMTM1, PCDH15, RPS21, PRRC2C, CUL9, LST1, HES6, DMXL1, IL15, BATF, SNX10, LAMTOR3, CCL5, CRIPT, CISD1, DCTN5, PPP1R14B, THRSP, TMEM233, MAP1LC3A, OTUD4, PI3, DNAL4, SMIM9, SDHD, PDCD5, CLRN1, MIER1, PLA2G2D, COX7B, SNRPF, LLPH, LTB, NR2C2AP, ZNF292, HMHB1, DEFB119, MDK, RBM4, PIEZO1, RAB18, SPAG11B, GINS3, SDHAF4, INAFM1, NRARP, BOLA3, NFU1, PRR4, LIMD2, GCN1, FUOM, CXCL11, AKAP11, ATP5MJ, IL13, XIRP2, H2BC3, KRTAP12-1, LCE3D, POLD4, STATH, BRWD3, EFHD1, MRPL34, DYNC2H1, LYNX1, HIGD1B, PATJ, NUP210, UNC13C, CIB2, COXFA4L3, COX8C, CDKN2B, NHLRC4, AIF1L, SMIM3, SURF4, BID, RNF185, ETFRF1, IFITM5, EPGN, RWDD1, DPM3, SMIM24, CASZ1, CEP290, SEC61B, ATP6V1G2, DSTN, TUSC2, ISOC2, FAM241B, PTGES3, RPS15, ATG2A, EML5, LSM5, SIPA1L3, TXNL4A, EPPIN, CMC2, ITGB4, RPLP2, SPRR2D, TTN, NDUFA3, TOMM6, LSM7, PPBP, HELZ2, SDK2, MEGF8, CALM1, H2AC18, SSNA1, LAMTOR4, COX7B2, FAM107A, CAV2, DEFB108B, CAMTA1, LCE1B, POLR2F, C22orf39, ZDBF2, SPATA45, RFLNA, TPR, NKX6-3, SMIM1, C20orf202, GNLY, SMIM7, HPGD, SPMIP10, GNRH2, CGREF1, MCRIP1, HMSD, MRPL14, LYPD2, CROCC, C19orf12, URM1, TMEM91, APRT, CACNA1S, RAMP1, GREB1, CKS2, CHST9, MUC6, BEX4, RANBP2, CELSR2, ERH, C8orf88, PHPT1, FKBP2, ID1, EYS, CCL25, ISCA2, APC, CXCL14, NME4, H2BC12, ABCA7, AP2S1, DEXI, METTL23, SPINK1, CISD3, OST4, H2AZ2, NF1, MUC17, XCL2, EFCAB11, PAM16, KRTAP12-4, WFDC6, LAMB2, LCE3B, GCSAML, PPDPF, IL11, SPRR1A, LYRM2, RTL8C, IL7, SETD2, BEST3, UBE2L6, DEFB105A, CACNA1G, SPINK8, TMEM234, SLURP1, GMFB, KIF13A, RTL8A, S100A3, SMIM12, RPS16, AGRN, NDUFC2-KCTD14, ANAPC11, LRRK2, RAB42, AK9, CIAO2A, NDUFB7, TIMM8A, LCE3A, BRCA2, WDR81, PHIP, CST6, LYSMD3, DEFA5, GNRH1, MAP2, HTN1, REV3L, MYL9, LY6H, MICOS13, MUC12, PATE1, CHCHD10, CPLX1, BSPH1, TRAPPC2L, CD1E, INSL4, CCL27, DEFB113, PSMG3, USP9X, KRTAP22-2, NBEAL2, ITPR3, ATP6V0E1, DAZAP2, ZNF638, VPS13C, AHSP, KLK12, HCFC1R1, METTL26, UQCC4, TNRC18, H2AC21, MRAP, C3orf18, IFITM3, PLXNB1, COA6, BBLN, MYO7B, TNFRSF12A, RMI2, COX6A2, MIEN1, BET1, RBIS, PLXND1, ERP29, USP9Y, DEFB112, SNTN, OTOF, TMEM242, PLGLB1, YPEL2, IKBIP, CLEC2D, TP53AIP1, KRTAP4-2, NOTCH3, S100A7A, ATAD5, APC2, COA3, RPA3, IGF1, MT4, PDZK1IP1, MUCL1, SNN, SH3BGRL3, CCDC88C, MAFF, MCFD2, MRPL51, RYR1, CAMK2N2, FEZ1, BRCA1, PCLAF, CST3, SAA2, PFN3, CDA, STAB1, SVIP, FAAP20, RIF1, JPH2, EIF4E3, PSMG4, LCE1E, FAM178B, CACNA1C, ERICH4, WFDC2, PTPRS, S100G, PIRT, MGST2, MRPS12, PNOC, PCM1, ANKRD31, MED13, DEFB131A, CSTL1, FABP2, NEDD8, PCLO, KCNE5, TMEM41B, ANKHD1, CCDC88A, FAM216B, NAA20, COTL1, RNF166, BBC3, POMP, PLXNA4, SPRR2E, TRPM7, KCNE1, ANP32D, UCN2, IFI6, CNIH4, ANKRD65, GNG10, CEP15, BAX, CEND1, PKD1, H2BC5, TMEM207, CALML3, RPRML, S100A13, MARVELD3, SLC30A5, C1orf21, NDUFA7, NDUFC2, SPINT4, C4orf46, H2AJ, ACBD7, RBM38, MYO15A, OBSCN, CHD9, CMTM5, FXYD6, RPP14, HBZ, SMCO4, ZGRF1, ATRX, PIERCE2, S100A1, BTF3L4, ADGRG4, OXLD1, ZFC3H1, CREM, NKIRAS2, FOXP1, KRTAP15-1, ADAMTS20, FASN, UQCR11, WDR20, SCN3A, BSN, MYH9, SMIM10, PKIA, TFF3, PAGE5, MLANA, EXPH5, RPS29, FXYD7, CCDC167, SMIM43, RAI1, PBOV1, BRWD1, NBEAL1, UTS2, KCNJ13, TIMCC, ARHGAP42, JMJD1C, HILPDA, LAMA5, IGFL3, CHM, POP5, CROT, COX8A, CTXN2, LRBA, CCL21, S100A14, C18orf32, PFDN4, FABP4, POP7, HSPE1, RPL41, TIMM13, ATP5MK, MUC5B, CXCL10, DEFB115, ATM, CNFN, HTATIP2, SH3BGRL, CCL17, RPP21, C22orf15, UTS2B, DEFB118, KNTC1, SMIM13, NPPC, PRX, HCRT, EMC4, SPRR2G, CDKN2A, POLR2I, SHANK1, RGPD3, SMCHD1, SPINK2, TMEM70, TAF13, MPDZ, H2BC9, SPINK9, SMDT1, F8, PCP2, CALML5, TANK, ICE1, PET100, CLPS, C3orf22, SUB1, MMGT1, LRP1B, WFDC11, GOLGA4, ACOT13, MRFAP1L1, C10orf105, KCNE3, SPTBN2, VCX2, RPL35, RGPD2, HOPX, FANCM, SPAG11A, ANKRD12, SMIM18, NMB, SNX20, DEFA6, HYAL3, SMIM19, AVPI1, LCE3E, ZFR2, ATP6V1F, MT3, KRTAP22-1, DNAH7, H4C1, H2AC25, VWF, MMP28, KLK8, SETD1B, ABRACL, SDHAF3, ADAT2, BRI3, CHCHD7, LSM8, NDUFC1, G0S2, ERICH5, CALCB, FAM229A, UBR2, TCL1A, PROK2, ZNF248, TEX15, TUBGCP6, AHNAK, OLFM1, RGPD5, MED22, S100A16, H3-4, SRP9, SLC31A2, C19orf33, H2BC17, POLR2K, DNAJC13, DLEC1, SPOCK2, TASOR2, KRTAP3-3, H2AC7, NANOS2, KIF20B, ATR, NOTCH1, HIGD2A, GYPC, RPL28, TEX30, WNK2, KLK6, GHRL, EVPL, SIVA1, SBF1, GRAPL, COL12A1, SPTBN5, DCHS1, WFDC10B, MGST1, NDUFA13, CEP192, RBBP6, IFT25, EIF4EBP3, H3C1, CENPM, EMC8, TIMM10, RPL35A, ZNF268, ZNF593, MPV17L, VPS13A, TRIP11, KIF26A, RAD54B, MAX, SF3B5, DYSF, UBE2V2, DEFB110, NABP1, RPRM, PLXNA3, POLR2L, ARL5A, SPRR2B, UQCC6, CDC42EP5, IFITM2, PLXNB2, VIRMA, PKIG, TXNDC8, TEN1, SYS1, CFL2, NUPR2, IL22RA2, TAFA5, KRTAP5-6, S100P, TMEM254, MRPL42, KISS1, NDUFA2, CAMK2N1, SPRR1B, SRP19, GOLT1B, CCDC169, DOCK6, LCE1A, AHCTF1, IGFL1, NDUFB3, CENPW, DAPL1, ARFGEF1, FLNC, LSM3, SCGB3A1, UBE2V1, KHDC1L, ELOVL5, CTXN1, CACFD1, SLC48A1, CDV3, ARHGEF17, FDCSP, TSPOAP1, H2AC12, TIMM10B, CLEC2B, NXNL2, SCN1A, ZNF7, MED9, CCDC126, IGIP, LCE2A, TAC4, SAP30L, NLRC5, APOC3, RIPPLY2, COL14A1, LGALS7, SNRPD2, DRC8, MYO18A, CRCP, KRTAP2-4, DCD, DNAH6, JOSD2, HBB, CCL3, FABP6, PKIB, HMGN1, SPTSSB, NPB, CEP350, VAMP2, SPRR2A, MIA3, AKAP9, NHLH1, CCL23, LTN1, DEFB121, CD52, MEIG1, TMEM258, STRC, S100A5, GNG13, IQCF6, SPMIP6, CUL7, ECHDC1, HCST, HECTD1, OBSL1, MYH7, HDDC3, SUMO3, LRRC20, PLEKHJ1, MYH6, FLNA, ZNF469, NICOL1, TMEM128, PRLH, THAP1, NRG4, MRPL57, USP34, SYCN, MRFAP1, CPLX2, TCEAL7, UBR3, SNORC, ASPM, LCE4A, SNRPD1, BGLAP, NBEA, VAMP4, KNL1, VKORC1, NUMA1, DOP1A, CSF2, CACNA1B, KIF26B, LHB, TMEM14B, HSBP1L1, SLC66A2, SRXN1, PIGY, DEFB136, KRTAP3-1, TBCA, DEFB114, ZNF326, MYH14, DLG5, PHLDA3, PKHD1L1, LCE1C, DUSP15, CMC1, KRABD4, COX7A1, PYDC1, MORN2, CATSPERT, GPHA2, ST3GAL3, DOCK11, EIF1AX, C11orf86, PPY, BIRC5, C1orf162, CPLANE1, HRK, TMEM60, HRCT1, CMYA5, LYRM1, LIF, CKLF, COL11A1, PLXNA2, PTK6, VCY, RPL15, PFDN5, EPDR1, IFT20, RABIF, FBN3, SCOC, CFAP44, CHD5, H2BC15, LCE5A, LTBP2, CSH2, DYNLL2, BBIP1, UCN, H2BC26, NDUFA5, PHGR1, TRIOBP, RBP5, BHLHE40, DEFB4A, SLN, RPS15A, H2BC18, CNPY1, LACRT, IER3IP1, DNAJC19, LY6E, TSC22D3, RPS19BP1, PIN4, PDPN, PRPF8, CTNNBIP1, QRFP, ZNF106, DOCK7, PCNX3, COX19, ROS1, RTL8B, LARP6, ARPC4, DNAH1, CFAP65, COXFA4L2, SERF2, GFOD2, SUMO1, THTPA, CELSR1
